Paper: PMC11807071
Source: Rummagene, which extracts columns of genes from supplementary tables. Genes are given as human symbols even where the study used another organism, and not in the table's order.

Column: 432_2025_6116_MOESM5_ESM.xlsx-Sheet1-Unnamed_1
Genes (26): ALK CACNA1D CSF3 DAXX EGFR FGF7 FLNA GADD45G HHIP ID2 ID4 IL1RAP ITGA3 ITGB3 ITGB8 JUN MAPK3 MPO NOTCH3 PBX3 PGF PLCG2 TCL1B TGFB2 THBS4 WIF1
